Paper: PMC4265779
Gene lists read by software from the paper's tables and supplementary files (Rummagene). Names were converted to human gene symbols, whatever the organism studied; row order is not kept.

Column: mv-v20-1668.nxml--UPR_gene
Caption: Primers were designed using Primer 3 software. **Table 2**  provides the list of UPR genes and the primer sequences for PCR array validationEDEM3SCAPSEL1LERN2HSPA5PFDN5
Genes (6): EDEM3 ERN2 HSPA5 PFDN5 SCAP SEL1L
